Paper: PMC7146958
Gene lists read by software from the paper's tables and supplementary files (Rummagene). Names were converted to human gene symbols, whatever the organism studied; row order is not kept.

Column: 12906_2020_Article_2855.nxml--Gene_names
Caption: had values of 3.000, 0.0049, and 0.1991, respectively. The topological parameter values of the **2**  Related parameters of potential target proteins of t LFT rootsBCL6CCND1NFKBIACHUKIKBKBIKBKEJUNMAP 3 K14IKBKGNFE2L2TP53PARP1TMEM173RELATNFRSF1ARIPK1TRAF6CASP8FASLGCBLBSTIM1AKT1BMP6CACNA1CEGFRFADDFAS
Genes (26): AKT1, BCL6, BMP6, CACNA1C, CASP8, CBLB, CCND1, CHUK, EGFR, FADD, FAS, FASLG, IKBKB, IKBKE, IKBKG, JUN, NFE2L2, NFKBIA, PARP1, RELA, RIPK1, STIM1, STING1, TNFRSF1A, TP53, TRAF6
